Paper: PMC10790754
Source: Rummagene, which extracts columns of genes from supplementary tables. Genes are given as human symbols even where the study used another organism, and not in the table's order.

Column: mbio.02145-23.nxml-TABLE_3-Gene
Genes (6): P2RY4 P2RY6 P2RY12 P2RY14 P2RY2 P2RY1
